Source: Rummagene, which extracts columns of genes from supplementary tables. Genes are given as human symbols even where the study used another organism, and not in the table's order.

Genes (5): ADH4, AKR1B15, G6PD, GAPDH, S100A9
Column: peerj-13-19985-s002.docx-0-Gene

Paper: PMC12462690
